Paper: PMC4693629
Source: Rummagene, which extracts columns of genes from supplementary tables. Genes are given as human symbols even where the study used another organism, and not in the table's order.

Column: nrs-13-006.nxml--SYMBOL
Caption: are candidates for GR binding in myeloma (Table 1) and 22 that are up-regulated (**Table 2**)  Genes with GR binding sites and negative correlation between Myeloma patients and combination drug treatment groupsFRAT1TLE1TXNIPPIK3IP1CXCR4KLHL24TMEM2SOS1SOX30RNF122OGFRL1C1orf56TAX1BP3AIDASTK38CDC42SE1LAPTM5PPOXSLC2A3WIPI2OSBPL2AIM2
Genes (57): WNT5B XBP1 TFB2M MECR BCL3 FOXK2 COQ10B CCND2 RARA NFKBIE DDX3X LEPROTL1 PREB AKAP8 ADO DKC1 ST6GALNAC4 BIRC5 UBIAD1 TLE3 SEPHS1 GNL3 RRM2 HS3ST1 NOP16 FAM168B ARPP19 ZNF22 RAB8A RMDN3 SRP19 PPIF BCL2L1 PBK RPP25 PNO1 PRKD2 RRP1 MYC CSNK1E AKAP1 RBM47 PTS HRAS CARM1 NOLC1 YRDC CISD1 IL12A TNPO2 IFNAR2 APOL2 DDX21 TRIAP1 PLA2G4A CAV2 METTL1

Column: nrs-13-006.nxml--Gene_Symbol
Genes (22): RNF122 CDC42SE1 FRAT1 OSBPL2 WIPI2 SOS1 PIK3IP1 SLC2A3 PPOX AIDA CEMIP2 TXNIP STK38 SOX30 TAX1BP3 AIM2 C1orf56 KLHL24 LAPTM5 OGFRL1 TLE1 CXCR4
